Gene lists read by software from the paper's tables and supplementary files (Rummagene). Names were converted to human gene symbols, whatever the organism studied; row order is not kept.

Genes (5): HMOX1, PPIA, SLC2A1, TUBB, VEGFA
Column: molecules-23-01934.nxml--Abbreviation
Caption: expression ratio calculation. For significance analysis, a Student’s t-test was applied in Microsoft Excel. **Table 4**  Primer sequences for Quantitative real-time PCR (qRT-PCR) analysisTUBBPPIAHMOX1VEGFGLUT1

Paper: PMC6222637
